Gene lists read by software from the paper's tables and supplementary files (Rummagene). Names were converted to human gene symbols, whatever the organism studied; row order is not kept.

Genes (48): NLGN4Y MRPL23 H2BC1 VAV3 ACTR10 SYNGAP1 KALRN CLTC LAMTOR4 BTN2A2 H3C4 PSMD14 RPL13 PSMA1 TGFBR2 CD47 OR6C74 H2AX CCNC AKT2 DKC1 OR6C4 UBB MANBA CRADD MRS2 NRAS NFKB1 MCHR1 SOS1 DCTN1 SNRPD2 DYNC1H1 PTGDR H3C15 NUDT2 RPSA RALB CXCR6 POFUT4 USP17L21 ORMDL2 NUP54 NPY2R FBXL14 PSMA2 DYNLT1 UBE2H
Column: medi-104-e44002-s001.xlsx-Supplementary_table_6-Gene_277

Genes (48): RNF220 ATF2 LAMB3 OR5B17 POLR2D CHD3 CABLES1 SERPINA1 FBXW10 TCTN1 EIF4A3 GPT USO1 FRMPD3 HDAC11 PRKAR1B AREG RPS15 POLR2I H4C16 CTNNB1 PDGFA VAV2 YKT6 GNB2 SUMO2 MC2R USP17L20 SHC2 MED23 GNG4 ARFIP2 PHF8 SLITRK5 TNFRSF21 UBE2D3 PPP1CB BTN1A1 SLC17A3 LPGAT1 CYBB GALR3 UBA52 OR6C2 SYMPK LAT SHPK SYNE1
Column: medi-104-e44002-s001.xlsx-Supplementary_table_6-Gene_278

Genes (47): G0S2 TREM1 NR2E1 H2BC12 BBC3 NCKIPSD PDGFA SLC18A2 H4C6 RPL41 CYS1 DOCK2 CX3CR1 SPTAN1 RPE PKN3 SLC17A1 GNG12 SUMO1 GOLGA7 ATP7A SLX4 GAB1 LBP USP17L18 OR52M1 YWHAG VAMP2 TRAT1 PSMF1 GALNTL5 LRIG1 ERBB2 TAS2R16 FFAR3 FEN1 ASB13 IL1RAP SPTBN1 TBC1D14 CENPE CHMP7 OR10A7 GINS2 MAPK10 SRR MZT2A
Column: medi-104-e44002-s001.xlsx-Supplementary_table_6-Gene_279

Genes (49): PHLDA1 ALKBH2 OPRD1 VCP FFAR4 CALM1 SIAH1 CDK1 LAMA5 CEP43 KIR2DL1 CACNB2 ABCC10 JCHAIN BST1 DAGLA HAUS8 TAX1BP3 RPL34 MYD88 ICOS TUBA3C GRB7 CHSY3 COL13A1 H2BC17 TAOK1 GPBAR1 CSF2RA OTUD7B TERF1 PDGFC SLC3A2 PLA2G12A SMO BDKRB2 INSL5 DOK1 RPS18 TGFB1 NAPRT PSMD1 PERP TGFBR1 MAP2K1 SNRPB UBA52 FGF16 OR8G1
Column: medi-104-e44002-s001.xlsx-Supplementary_table_6-Gene_280

Genes (49): HDAC2 CDKN2B ELANE PSMD6 P2RX4 CTSC SOS1 SMURF1 NEDD1 SNRPB2 SLC35B3 COL6A1 DUSP9 RIGI RAP1A SPRED2 RPSA IKBKG ZNF175 DYNLT2B UBB SLC25A6 STOM CALM1 C3 PIK3R1 VPS4A CCND3 PMF1 PSMD1 PRDX3 CXCR3 SLC2A9 RPS28 XRCC6 ANAPC7 LEMD3 H4C13 H2BC15 TUBG1 PPP1CA ACSL3 MAN1A2 OPN1SW OR1S2 KCNC2 OR1E1 PSMB11 MTNR1A
Column: medi-104-e44002-s001.xlsx-Supplementary_table_6-Gene_281

Genes (47): PPP2R1A POLR2H PSMD12 RIN2 GABRB3 CD36 HNRNPR XRCC2 VASP NUP58 UBE2R2 FOS FBXW7 TLR9 CDKN2A PDHB COL4A6 CAPZA1 HAUS7 ANTXR1 PDE11A MRPS17 H2AC19 GSN SRC OR3A1 PAPSS2 OR5H2 HSPA8 H2BC12L EPAS1 H2BC9 CHRM1 TBP PSME3 QRFPR CCL19 CALM1 COL6A2 H3C14 ABCC4 DVL3 GFPT1 RASA1 MOGAT1 HSPA12A ZWILCH
Column: medi-104-e44002-s001.xlsx-Supplementary_table_6-Gene_282

Genes (48): RB1 H2BC14 OR2T6 PSMB2 CEP135 SYT11 ALAD EPHA4 RPL36A ELL ARPC4 PSMD12 PSMC3 H2AC7 DTX4 RNF34 NUP62 HEYL PHF21A CAMK2G NCOA3 PSMF1 HTR1E GABRB2 PSMB9 GRK2 PSMB6 CSNK1E NEIL3 FMNL3 F5 P2RY4 PPFIBP2 OR6K6 TLR1 IL13RA1 RASGEF1A PSMC3IP GATA3 ACKR4 MFAP5 H2AC18 TRIM62 PSMB3 FBXL22 VEGFA SERINC2 PDCD6IP
Column: medi-104-e44002-s001.xlsx-Supplementary_table_6-Gene_283

Genes (47): MIB2 RXFP4 CAPZA2 SNRPA1 RAB1B RHOU OR2L3 TLR6 GRM5 SEC23IP MRPL20 MMP17 RPS11 OR10Q1 CNOT6 ZNF14 H4C9 UBB TOP2A H2BC26 TRIAP1 VAPB HAUS3 HIF1AN AGGF1 CD63 PDGFA RPL22 EIF2S2 ARPC1A CCK RPS9 EGFR UNC93B1 AP3B1 PSMB8 ADCY4 IL10RB SURF4 GPC2 RBCK1 DNAJC8 RACGAP1 PRKCB HIKESHI H3C15 KIF2B
Column: medi-104-e44002-s001.xlsx-Supplementary_table_6-Gene_284

Genes (47): DCTN4 NEU4 PTGES2 H2BC3 NPSR1 PSMB8 HEXA REEP5 BAG5 LAMTOR2 NTSR2 UBE2C TUBA4B PSMB2 NSMCE4A FOLR3 OR2A4 RPL13A CCNG1 PSMB10 RICTOR ITGB3 MICAL1 MRPL33 RHNO1 ESCO1 SERPINH1 NUP210 RPS9 IRAK4 HTR3A SPC24 H4C3 KYAT1 MEF2D BBIP1 COLGALT2 CDK6 ADCY5 OR5B21 SH3KBP1 RAF1 CBL ATG7 PTGIS GLMN EMG1
Column: medi-104-e44002-s001.xlsx-Supplementary_table_6-Gene_285

Genes (48): RNF5 TRMT5 CSNK2B TP53 ATP6V1B2 NR5A2 SLC67A1 MCEE COG6 SAA1 GRIN2B RPA1 FBXW8 KLHL9 H4C5 PSMD2 DLG4 HEY1 H2AJ PTEN ARPC5 RAD1 WWP2 ARHGEF6 RPS21 HECTD3 EPHA2 POLR1F CACNG2 GBP3 CSN1S1 MT-ATP8 GALT CXCL10 ANAPC16 RTP2 DMD FPR3 H2BC17 PAH LCN2 KCNMB4 OR10K2 PANX1 MRPS6 H4C11 ATM FBXW4
Column: medi-104-e44002-s001.xlsx-Supplementary_table_6-Gene_286

Genes (48): SHH RPL11 MED20 GBP1 H3-3A SNAP25 MAPK7 COMMD3 PLPPR3 BIRC2 ATP5MF PSMB3 WNK4 AKT3 GNGT2 CXCL11 UBA52 CCR9 DLX5 OR51E1 DDOST CALM1 RPS13 GATM H3-3B QRFP ATP6V0D2 CAPN8 H4C4 LGR4 BLM SMURF1 UBE2C TBC1D8B DOCK10 LAMTOR1 RPS7 CSNK1D TNKS2 BRK1 NEU1 RAD50 KLC1 CYCS DCTN2 OR2M2 H2AC12 NUP214
Column: medi-104-e44002-s001.xlsx-Supplementary_table_6-Gene_287

Genes (47): COMMD9 RBBP5 OR10G6 SBF2 TP53RK PRKACB FZD6 ARHGAP25 OR56B4 POLR2K RPS21 NUP98 ADRB2 H2AZ2 MARS2 NRAS PSMB10 DCTN5 CKAP5 ADRB3 SKP1 SPSB4 MTOR NEFL ANAPC11 AVPR2 HCST HMGA2 COL11A2 ARTN DCTN1 TERF2 PRPS1L1 H2AC15 EME2 TAS1R1 TUBB3 ATP5PO UBE2J1 CD8B SLC10A2 LDLR HNRNPH2 SERPINE2 PTPRA PTPRJ GBF1
Column: medi-104-e44002-s001.xlsx-Supplementary_table_6-Gene_288

Genes (47): RAC1 ATP13A4 GNG5 OR56A1 CANX PPP2CA TERF2IP APOE OR10R2 GTF2H1 SEM1 TRIM13 PIK3R3 TUBB8 SORT1 APH1A PCNA MBOAT7 H2BC9 COL5A2 S100A9 CNR2 LAMTOR1 PSMD2 RPS7 BANP LTN1 CAV1 KL NHERF4 LAT CENPS H4C16 FBXL15 CSNK1E CACNB3 RPEL1 UBC EEF1G VCP TUBA4B RPS8 P2RY12 FOXO6 CEP131 CD81 NTRK2
Column: medi-104-e44002-s001.xlsx-Supplementary_table_6-Gene_289

Genes (46): INSIG2 SHC3 RAD9A DGKB DYNLL2 RAP1B MET TCIRG1 NR3C2 PSMA5 RING1 PSMC3 ADCY6 H2BC12 H4C1 CBLL2 UTS2B BEST3 ANKRD28 PSMB3 OR52E4 RPL38 TUBA1A PTAFR OR10Z1 ASB12 COL15A1 LPIN3 MRPL46 ZFP36 AP4B1 PPP3R1 ARPC2 MS4A3 HAUS5 NR3C1 OR11H1 VWF KRAS UBA52 AKT1 SMC3 FASLG B3GALT4 BANF1 ARTN
Column: medi-104-e44002-s001.xlsx-Supplementary_table_6-Gene_290

Genes (46): TUBA1C COPS8 CXCL8 UBA52 H2AC14 UBE2O BAG3 NAPG PSMD9 FBXL12 LIFR APOBEC3A SRGAP2 MRPL12 TNFSF4 H4C2 HS3ST5 ADAM12 PSMB6 CUL2 PPP2R2D ITGA10 SAG CA1 PCP2 PSMB11 DSN1 PSMB8 OR2T5 AGXT CCNA1 COG8 SPRED1 OR52N2 HRH1 POLG2 TRPV5 GATA4 PIK3R3 DZIP3 SGO2 KAT5 PSMD1 CASP2 MED1 DDR1
Column: medi-104-e44002-s001.xlsx-Supplementary_table_6-Gene_291

Genes (47): LIG4 TUBB3 KCNJ4 PRSS1 RFC3 UBR4 TNFRSF10D POM121C CARNS1 GPCPD1 ARHGEF16 IRF6 PLK4 CSNK2B CLASP2 FRS2 ZKSCAN1 PSMB11 LSM8 PTPRJ FAN1 MLEC H2BC3 IRAK2 OR2L2 GPR183 PSMB9 ARF3 ANAPC2 BCL6 TUBA3E RPS6KA1 RPL17 HCAR1 ALDOA SLC11A2 UBE2S H4C15 GNG13 PJA2 CTDNEP1 VPS45 ALG3 P2RY14 ABL2 PRDX2 OR52N1
Column: medi-104-e44002-s001.xlsx-Supplementary_table_6-Gene_292

Genes (47): ITGB3BP SNRPN FBXL16 GNG11 LPL ZNF830 TUBB6 NDUFC2 COL6A6 SLC37A4 RPL38 CYP27B1 OR52N5 KMT2A NR1D1 H2BC15 RPS6KA1 UBA52 YWHAB YWHAQ MLST8 AKT1S1 H4C14 ARHGEF9 PRKCD OR6K3 PROKR1 TUBB8 TAF6 CDC26 BIN2 TFDP2 PSMB8 E2F5 TNFRSF10C H2AC16 GNG4 LHX9 C5AR1 GYPC RPL4 MRPS21 IL6ST HSPB8 ITGB3 FBXL20 PAK1
Column: medi-104-e44002-s001.xlsx-Supplementary_table_6-Gene_293

Genes (46): H2AC8 MRPL45 SMAD3 MEX3C TUBA4A SSNA1 TRIM39 EFNA3 DYNLL2 RNF103 KAT2B RAB33A H3-4 SGPP1 SEM1 PLK3 TRIM27 RPL15 H2AC19 ATG10 KIF2C ARHGEF3 PSMD3 KIF12 DRD5 PSMD1 PYY CHEK1 PSMA1 KCNV2 TEX15 DCLRE1A IL2RA FGF6 NMB OR56B1 OR13C3 SERPINE1 CREB1 GRIN2B RPS25 PNLIP ITGA1 H2BC12L ADAM8 LTA4H
Column: medi-104-e44002-s001.xlsx-Supplementary_table_6-Gene_294

Genes (44): PSEN2 PUM1 PSMB9 DNAJC7 ITGB1 CAPN14 GNGT1 GOSR2 EXO1 PLAAT1 IL15RA RNF6 LPCAT1 HES1 SEC24C CCL25 PHB1 H2AZ1 TLN1 CDKN1B PACS1 SSTR3 PSMB10 CCNB1 OR2H2 ANAPC2 PSAP ARPC3 RPS4Y2 ARFGAP3 RPS4Y1 TAS2R1 H4C12 NRP2 PSMA5 H2AC18 ANAPC1 PSMB3 FOXO3 KCNG4 GNG7 RPA3 RPL4 OR52N4
Column: medi-104-e44002-s001.xlsx-Supplementary_table_6-Gene_295

Genes (44): TUBA4B SEM1 STEAP3 ATR FGF23 TACR3 HMGN1 RPL15 BMI1 CREB1 NME7 ATP6V1F MLST8 HTR1A PTPRN2 COL4A2 EZH2 RPL36 PSMD2 RHOB CHUK PIGL H2AC4 ADGRE3 RANBP2 VEGFC TRIM71 NEFL MAD2L1 CDK7 GRM5 UBE2U CAND1 PLA2G5 KEL OR2H1 RASAL1 GNG10 PDGFRA CDC26 IFNA21 COL28A1 H2BC14 OR5AK2
Column: medi-104-e44002-s001.xlsx-Supplementary_table_6-Gene_296

Genes (40): UBA52 RAMP2 ARIH2 TAGAP RPS27A CCNE2 CCT8 HERC2 TP53I3 CAPNS2 CYFIP1 KLC4 CSF3R TAS1R2 DDOST SIN3B DOCK1 CPLX1 GLI3 KLB H2AJ TMED7 MYB PSMA1 AVPR1B GTPBP3 P2RY1 YWHAQ ANKLE2 NUF2 NUP88 GTF2H3 POLR2G OR11A1 GTF2H4 BANF1 OR5M8 TOMM70 H1-4 PSMD2
Column: medi-104-e44002-s001.xlsx-Supplementary_table_6-Gene_297

Genes (41): SCN1A LSM7 ALG11 ENSA WNT10B STIP1 ATP1B2 DLC1 LPIN1 GOSR1 RMI2 CHMP6 ANXA1 OR14J1 FANCG CTNNB1 MED28 HTR1F H2AC17 POMC PSMA2 TNIK EEF1A1 PPP1R1B TUBB2A LPAR1 ANAPC13 PSMB11 KCNAB1 PHYKPL UBQLN1 RPS27 H4C15 NUP107 UBC ITGB3 OR6T1 ECHS1 UBE2N IFIT3 PTPN6
Column: medi-104-e44002-s001.xlsx-Supplementary_table_6-Gene_298

Genes (42): PSMA1 INS FSHB DDX5 CPSF6 KBTBD13 RBPJ SUCNR1 PSMB9 SLC44A2 RHEB IL1RAPL1 PRG3 UBA52 H3C8 OR2J2 SRD5A3 STAT3 TAS1R3 PECAM1 TUBAL3 YWHAZ VPS37D HAVCR2 ELOC ITGA9 CCNH TUBB2B ITPR1 LSM4 OR8D4 NRBP1 CLEC4A H4C14 GPC5 MYL12B SFN ASB8 RPS27A IFIT2 LIPT2 NAA35
Column: medi-104-e44002-s001.xlsx-Supplementary_table_6-Gene_299

Genes (41): AR ERCC6 INS AP1M2 PRKAG2 RAMP1 KLHL11 PSMA8 OR2J3 DUSP1 FRK RIPK3 EXOSC2 ITGA4 PSMD11 GPR37L1 FPGT SLCO1B3 ORMDL1 STAT3 CD36 AURKB MMP12 NPY4R H2AB1 RPL32 FOXO3 ASB14 H2AC19 ATP6V1G3 KCNK9 OR52D1 HTR1D RPLP2 PXMP2 CABLES1 CDA GPX2 CYBB ARRB1 DYNC1LI1
Column: medi-104-e44002-s001.xlsx-Supplementary_table_6-Gene_300

Genes (41): KLHL41 OR2J1 GYS2 ADRA1B HSPA13 PARG TUBB3 SIGLEC9 CALR COX8A ARHGAP12 GCK MAPK14 RCC2 CHRNA5 FCER1G CXCL8 OR52H1 SUMF2 GRM8 PEX12 MAP2K1 TEK GUCY2D CENPC MAP3K7 PSMD14 RINT1 CDCA8 TRPC1 PRCP H4C12 PSMB3 POLR2L ADCY4 DKC1 SHMT1 FER PPL PRSS2 NMS
Column: medi-104-e44002-s001.xlsx-Supplementary_table_6-Gene_301

Genes (41): CCR8 NEDD8 ZNRF2 TRPC6 GJA10 PIP4K2B KAT2A CCNA2 MOV10 PTPRO H2AC6 ARHGEF40 UBE2E1 H4C6 NLGN1 H2BC15 CDC16 PSMB9 SLIT2 RGS22 ORC3 ADORA2B ATAD3B CDK5R1 FGFR1OP2 ACKR1 PLD2 CSF3R NOL11 TUBB8 H2BC14 RIMKLA WASF1 IRS1 OR8H1 TEC STAT1 OR2B3 GATA3 GRB2 IFNA6
Column: medi-104-e44002-s001.xlsx-Supplementary_table_6-Gene_302

Genes (38): RPLP2 RNF182 TFAM HSPB2 LCP1 KISS1 EPHA5 SLC38A9 H2BC12L NRG4 OR2W1 RAB5C OR5T1 PPP2R1B BLOC1S1 NUP205 NLGN2 LDLR KCTD7 ARHGAP42 SKP2 GLS SLC44A2 DYNLL2 PDXK HOXB3 RRH RPS27 H2BC17 CDK4 IFNA8 PPIL4 ADAM17 S1PR3 RNGTT REEP2 VNN1 NECTIN2
Column: medi-104-e44002-s001.xlsx-Supplementary_table_6-Gene_303

Genes (39): RHAG H3C6 CSTB CD28 SSTR4 TOP3A TIAL1 SSTR2 ANGPTL8 NUP43 RPS27 UBB UBAC1 CCR6 OR5D16 IL6 SEC22B REPS1 RRAGA ANK2 SLC27A1 SKA2 UBE2V1 H3C8 OR5T2 LTB4R PRKAG3 GPR37 ISY1 UBTF H2BC1 KCNAB3 THBS1 PSME3 SMURF2 ESPL1 PJA1 CENPN HOXB1
Column: medi-104-e44002-s001.xlsx-Supplementary_table_6-Gene_304

Genes (38): UBE2M RPS3A SOD2 FAM20A FSHR APOE H2AJ H4C13 TAF7 CHRM4 ACSBG2 PSMD3 GLDC CEP63 PIDD1 GAN TNFSF18 RPL27 ARHGEF11 DLGAP1 KSR2 FOS RIT2 H2AB1 COX7A2L LTB4R2 OR2Z1 GNS ITGB2 IL10 SIAH2 ETF1 OR5L2 PPP2R5D PRIM2 MTERF3 PRKCB MDM2
Column: medi-104-e44002-s001.xlsx-Supplementary_table_6-Gene_305

Genes (37): UBA1 MYO10 NBEAL2 CCNC DYNC1LI2 NMUR2 IAPP CCL27 CASC3 CDCA5 JUN PDE3B ATF2 APOC1 EEF1A1 SYT9 HELZ2 RNF115 PIPOX OR6C68 TRH OR8K5 HSPA4 IL36G S1PR5 CDC50A KIF11 TCP1 FGG PRKDC NDEL1 H3C11 TUBB CALR DPH1 THOC6 RNF41
Column: medi-104-e44002-s001.xlsx-Supplementary_table_6-Gene_306

Genes (39): OR8H3 RPS12 INTS2 BORA IFNB1 SEPHS2 LHX4 ASB18 RCC1 NPS H2BC9 RTEL1 BAG4 COG2 FBXO17 H3C13 TNFSF11 SNRPA1 ATP8B3 OR6C65 KIF20B ULBP3 RPL37 POLR2L NCAPG2 HK3 CYP2E1 H4C6 AGTR2 PLK1 IL1RN PDE6A FGA KCNS3 ARID3A WSB1 LY86 S1PR1 PTPRK
Column: medi-104-e44002-s001.xlsx-Supplementary_table_6-Gene_307

Genes (39): PAK2 KCNMB3 CHRM3 MED13 HDAC8 TAAR9 YWHAB UBA7 PSTK FPR2 H4C15 CYCS SLC27A1 SEC13 H3C1 PNPLA7 OLA1 FGB PIK3R1 CSTA STX6 OR6C3 CXCR2 NUP42 COX14 PSMC2 EPM2A TUBA8 NUP210 RAB34 GRAP KBTBD7 SUMO1 OR8H2 IL36A LILRB2 H2BC17 C7 PSMB3
Column: medi-104-e44002-s001.xlsx-Supplementary_table_6-Gene_308

Genes (38): FPR1 ETS2 DPPA4 FAF2 PRKCA OR6C1 CORT DCUN1D4 TUBA1A HUS1 MCPH1 EGR1 H4C14 UBE2E2 RXFP2 H3C6 OSBPL2 TRPM4 GCC2 RAN COX5A RASA1 TH PIK3CD H4C9 CEBPB CHRM2 OR5AS1 IL36RN HDAC1 NPM1 QKI ITGAV AGL NUP88 KMT5A KCNG3 NFATC1
Column: medi-104-e44002-s001.xlsx-Supplementary_table_6-Gene_309

Genes (38): ARPC5 GTF2H5 TBP SOCS2 STAB2 UTP3 OR6S1 ASB7 LAMTOR2 PDE6B POLR2A CETN2 AREG GRIK1 BRIP1 MED18 H4C13 WIPI2 RLIM KAT5 ATP6V1C1 MED31 GFRA3 P2RY11 PRKG2 H2AC14 OAZ2 TAF7 RLN3 EIF2S3 ITK HDAC3 H2AC20 PIK3CA IL36B PENK OR52E6 TUBA1C
Column: medi-104-e44002-s001.xlsx-Supplementary_table_6-Gene_310

Genes (38): NIP7 SMARCD2 AP1S2 HSD17B3 PPP2R5D NCSTN PPP1R14A OR4C6 ELMO1 ARSB APLN RMI1 INSL3 PTEN KCNK3 H3C11 GINS4 OR52J3 IL38 H2AC19 SLC7A10 CCL13 MMRN1 ODF2 UBE2D3 DUSP4 VPS36 RELA H2BC5 KIF3A KNTC1 EGFR H2BC3 NTS CXCR4 FBXL7 GADD45A SLC36A4
Column: medi-104-e44002-s001.xlsx-Supplementary_table_6-Gene_311

Genes (38): KLK2 AURKB H2BC21 HSPA6 H4C5 OR51A2 KPNA2 DAB2IP TNKS PSME3 PSMD11 FCGR3B KRAS KLHL2 H4C12 H4C8 SMC2 TBC1D4 SLC35D2 EPHA1 KLHL25 KCND3 NXT1 P2RY13 OR4P4 HCAR3 H2BC9 POLR3G PTK2B PDE5A NQO1 TFAP2E ACVR2A PPT1 HAUS6 TIAM1 SEMA5A RXFP1
Column: medi-104-e44002-s001.xlsx-Supplementary_table_6-Gene_312

Genes (38): RPL21 HACL1 RPS17 PIGR TENT4A H3C1 PSMB7 PSMD1 DHTKD1 CDKN2B KPNA2 UBE2D2 TNFRSF8 MC1R TRAIP NCF1 MIS12 WFS1 H2BC13 CTNNBL1 TRPC3 NR5A2 GNAT2 LPAR3 SKP1 KAT2A H2AC8 GNB2 CDK5RAP2 SH3KBP1 COG3 OR51A4 MAP3K11 EHMT1 ATP6V1E1 OR4C15 FGF18 H2BC14
Column: medi-104-e44002-s001.xlsx-Supplementary_table_6-Gene_313

Genes (37): ADO OR10C1 PLCB1 PTGER4 CDKN2A CENPE H4C4 PSMD1 MSN MYOG S1PR2 TRIM25 SLC34A1 NPM1 NR1H2 TSHB GNG12 CTNNB1 TRAF7 PPP2CA LCK PSMD13 MYC SRRM1 ZNF684 RAC1 PSMB7 COL1A1 MAPK13 UBE2F OR4A15 HBEGF GALNT7 DYNC1I1 PHC3 PSMB3 CTSS
Column: medi-104-e44002-s001.xlsx-Supplementary_table_6-Gene_314

Genes (37): AKT3 IL33 OR5K3 NRG1 CBX2 ABCB7 VAV3 PINK1 H4C9 NMUR1 CDK7 RXFP3 OPN1MW OR4A16 H2AB1 ADI1 HDAC5 C9 TRIM6 PPP1CC ADCY5 RHOH ARSB KDELR2 RPL35A SOCS3 POLR2A S100A11 RPL5 MYC ACLY CEP78 RPL10 EGF ACTR10 FBXW7 STAT5B
Column: medi-104-e44002-s001.xlsx-Supplementary_table_6-Gene_315

Genes (37): SLC6A6 KIT CCL5 MSH3 CCS H3C7 WNT2B SYT12 KIF21A KDM5B ERCC6L FBXW9 UBE2G2 AR DCTN3 VPS45 AP2A2 STARD3 PRKAG1 CCAR2 SMURF2 OR52K2 CLTA CD80 GALR2 P2RY6 BST1 DOK2 ATP6V0E1 OR2A42 HRAS POLE3 H2AC14 IL11RA RPS15A S100A9 RPS17
Column: medi-104-e44002-s001.xlsx-Supplementary_table_6-Gene_316

Genes (37): KLHL5 PTK2 BIN1 H4C6 TRIM21 KCNK7 RBBP5 NIT2 ATR TLN1 TUBB2A CNOT10 ROCK2 NEUROG3 RGS6 H2AC4 FZD4 ITGAX CCR2 S100A12 LMNB1 INCENP GLUD2 BRAF NR1H2 OR2F1 TUBB4B H2BC3 OR52A1 C3AR1 CSRP1 RPL7 ADRA2B BTBD6 PRKAB2 YWHAE RBM17
Column: medi-104-e44002-s001.xlsx-Supplementary_table_6-Gene_317

Genes (37): CHEK2 NELFA PDPK1 H4C5 CENPP PSME3 DSN1 PSMD4 OR6B2 CXCR1 UBE2C ADRA1D RPL35A ARHGAP39 UBOX5 ARMC8 PIM1 PPARGC1A LRFN4 PPARG SKP1 LRRC41 EGR2 BTC NCK1 PRDX1 CCNH PIK3CA H2BC17 MAP2K6 BUB1 TUBB2B OR6B1 STAM HCAR2 CCL23 GRP
Column: medi-104-e44002-s001.xlsx-Supplementary_table_6-Gene_318

Genes (37): TOR1B RPS27L RAF1 NUP155 NFASC CTBP2 H4C1 OR5P3 TUT4 H4C13 KCNH6 WASF2 ATP6V1A CCL16 CXCR6 MDC1 HRH4 PSMD2 KIF2B OR2A5 MED13L RAC3 FLT3 VLDLR RGS7 PSMB4 CTSC H2AC8 ANO1 H2AX SOCS1 FRS3 PYCR1 UBC SUPT6H HSD17B7 FASLG
Column: medi-104-e44002-s001.xlsx-Supplementary_table_6-Gene_319

Genes (38): MAPKAPK3 MTNR1B IRF4 PPP2CA NRG2 HNRNPA2B1 GNG5 YWHAG SSTR3 HGS KMT5A OR4A5 H4C2 POM121 NEK7 H4C4 DCTN2 MNDA RAF1 GPC6 ARID1A DEDD2 NUMA1 LAMTOR3 PSMD2 H2BC9 ZBTB16 CDK2 SHC3 OR2V2 RAP1GAP2 PRPF38A RAN GNB2 TOR1A PRKN GATA6 SLC25A21
Column: medi-104-e44002-s001.xlsx-Supplementary_table_6-Gene_320

Genes (37): SLC25A10 CCNE2 ARRB2 H3C10 INPP5K PSMD6 OR2A12 RPA2 GNG12 KIF5B OR10G7 NCF1 PSMD13 SLC2A8 WDR36 NCAPD3 ACTR1B ANAPC7 ADCY6 FGF1 TUBA1B PTGDR2 ARRB1 PPP2R1B ADORA3 UBE2G1 TECTA UBE2D3 TWIST1 SQSTM1 SLC6A11 H4C9 NELFA KPNA7 SMAD2 RPL7A DAGLA
Column: medi-104-e44002-s001.xlsx-Supplementary_table_6-Gene_321

Genes (33): CSNK1A1 H3C7 ACVR1C RPS6KB2 AFMID PSMC2 AKAP13 GPS2 H2AC7 FGF17 HSPA8 STK11 APLNR UBE2L3 PTX3 TUBB6 SEC61G ACTR3 STX17 CHRNA9 PMCH RAD51D MTO1 RHBG PIK3R5 PAK1 SV2B H2AC14 IL18BP CENPU CNTFR INSL5 ELF2
Column: medi-104-e44002-s001.xlsx-Supplementary_table_6-Gene_322

Genes (36): PPBP PRKAA2 H2AC4 PI3 PDGFRB BCAP31 WDR83 NAT10 H2BC26 CPAP SERINC4 IL2 KNL1 KIF12 RHOG PPP6R3 GPX2 THEM4 TP53 CCL19 ALDH3B2 OR2T29 H2BC3 CCR3 OR1C1 MAPK11 RPS3 FBXO44 C5AR2 PSMD14 WIPF2 ATP1A4 HRAS PSMD13 KMT2A PPP2R1B
Column: medi-104-e44002-s001.xlsx-Supplementary_table_6-Gene_323

Genes (35): NPBWR1 TRIM69 KPNA4 RXFP4 H4C3 OR2F2 NCOA3 FZD8 RBBP4 L3MBTL1 CD86 SLC22A1 ANGPTL3 PLEKHG5 H4C5 ATF1 MZT2B RPS27L HAUS2 LPIN3 IFIH1 PAN2 CREB1 ST3GAL4 ANAPC2 ATP6V0D1 OR4F15 CASP1 CXCL1 NCAM1 FBXW7 ANXA1 RABEPK SLC16A3 DCTN4
Column: medi-104-e44002-s001.xlsx-Supplementary_table_6-Gene_324

Genes (36): OR6X1 IL13RA2 PPM1E CCR4 GOLGA1 GRB7 SPTBN5 OR1G1 H2AC8 CFL1 RPS23 HTR1B PRR5 PLCG1 CYSLTR1 KPNA1 SLC14A2 ZNRF1 H4C1 DYNC1H1 PLAGL1 TUBGCP4 MKRN1 MAPKAPK2 NKX3-2 PSMD13 SCN2B TPTE2 GYG1 CDC26 RALGDS GCA CD19 HNRNPA1 FOLR1 TUBA3E
Column: medi-104-e44002-s001.xlsx-Supplementary_table_6-Gene_325

Genes (35): H3C12 RAB1A ATP8A2 H4C4 MYB LTV1 FAU SAA1 OR51B4 HAUS1 PRKX PPARGC1A CHRNA7 DCTN3 PRKCD RHOD APOA5 ASPNAT OR2A25 CGA PLCG1 PCK1 NUP35 DUSP5 GNLY RPS6KA3 UBE2H TBL1XR1 VAV1 TAF9B CDK8 VAV2 PCCB H4C2 SFTPD
Column: medi-104-e44002-s001.xlsx-Supplementary_table_6-Gene_326

Genes (35): STAT4 CCND1 RBP1 GALNT18 USP7 SLC41A1 RNF220 OR52E8 RDH5 XCR1 NPW QPCT AGTRAP SOD1 MPHOSPH6 PSMD12 S100P SCAI CENPO ITGB1 VAMP7 SPC25 HIF3A KRAS H3C10 TUBB6 OR2A14 ATOX1 ALOX5AP ISG15 S100B H3-3A SGK1 TMLHE DENND4C
Column: medi-104-e44002-s001.xlsx-Supplementary_table_6-Gene_327

Genes (34): RPS23 IGFBP7 KAT2B H4C11 NUP98 DHX9 SHC1 NET1 TRPC4 KLC4 APP H2AC4 FGF5 PEMT SOS1 TCEA1 DOCK1 TAAR5 ASB13 NPB CENPH POLR2L LRRTM4 RPS10 OR4C12 BIRC2 JUN OR5P2 ACTR1A VHL CCR9 CAMP CCN2 IL9R
Column: medi-104-e44002-s001.xlsx-Supplementary_table_6-Gene_328

Genes (34): LAMTOR4 APEH UBC COMMD9 SIAH1 ZNF430 OR2A1 GTF2H1 IL17C ANAPC1 GPRC6A IL21 GRB2 TSLIG2 CAPZA3 PIK3C2B H2BC11 STOML3 GNG7 ZWILCH OR2T34 NMBR ADRA2C FGFR4 H3C4 PSMD6 GTF2F2 DNA2 HES1 KIAA0319 WIPF1 SECISBP2 AKT1 PTPN22
Column: medi-104-e44002-s001.xlsx-Supplementary_table_6-Gene_329

Genes (35): MED20 ANAPC7 RPL14 FABP5 SLC2A11 CD28 MTMR14 HYKK IGF2BP3 NUP98 SH2B2 KLC2 H4C16 CCR10 PSMD9 TUBAL3 TUBB2A CD101 OR52L1 GRIN1 GTF2F2 CSNK1G2 ATF2 OR4E2 HYAL1 FGF2 TAS1R1 FOXO3 CACNA1C PRKACB BCO1 RANBP2 F13A1 BARD1 H4C1
Column: medi-104-e44002-s001.xlsx-Supplementary_table_6-Gene_330

Genes (34): H4C2 PSMD9 H2AZ1 NUP42 ANK3 CA1 PLAAT4 GNG5 MAGOHB ATP6V1B1 NELFB AGT TGIF2 RPL24 CKAP5 SUZ12 PSMD12 CDKN1A OR2A2 RPS6KA3 CHM ERBB4 KLRD1 IDO2 H2BC12 EGF AP2M1 NUP54 AHCTF1 BRI3 LPAR5 TUBB2B KIF2C OR56A4
Column: medi-104-e44002-s001.xlsx-Supplementary_table_6-Gene_331

Genes (34): NOC2L QSOX1 CTSB PDE4B PLAAT2 FXR1 KLRC1 RGS8 CDKN1B FGF19 UPF2 SPP1 DUSP6 HSPA4L ARHGAP1 DEK H2AC6 KCNA3 TUBA3C PPP2R5E OR6V1 SRSF1 MLEC FBXL22 SUPT5H UNC79 TRHR ARRB1 OR4N4 USO1 ITGA10 PTPN11 RPL14 NUP153
Column: medi-104-e44002-s001.xlsx-Supplementary_table_6-Gene_332

Genes (33): RAP1A GTF2H3 ACADSB KCNA2 MED10 CMKLR1 PPIA CCND2 TRA2B DEFA4 ART4 SFI1 CENPE PELI2 ANAPC10 NCSTN GPR55 NELFB DPYSL4 POLR2A OR52I2 CENPS GBE1 NPY2R EREG RAB30 RNF138 EIF2S1 PRKCA GPR39 MIB2 WNT1 ATP1B1
Column: medi-104-e44002-s001.xlsx-Supplementary_table_6-Gene_333

Genes (31): GFRA1 FZD4 PHLDA1 OR2M3 MORC2 MT2A CEP290 NCBP2 ATG7 CAPZA1 GPX8 SFN MAPKAPK2 F13B PPFIA3 SATB2 HTR2B TPP2 FGF7 DOK4 OR2T10 COXFA4 POM121 TRPM1 VDR HIGD1A EPRS1 IARS1 HGSNAT BUB3 EPGN
Column: medi-104-e44002-s001.xlsx-Supplementary_table_6-Gene_334

Genes (33): TAS2R60 WNT10A OR4F3 CSPG5 LAMTOR2 SLC38A2 WDR33 XRCC6 TUBA3E IRF1 SUPT5H BMAL1 MEMO1 KCNJ10 ASMT COPZ1 PSMA8 IQGAP1 NEDD1 EHMT1 CITED2 SPTBN5 OR4F6 CTSL H3C14 TRAK1 ADGRE1 BAIAP2 EFNB2 RFC5 MAPKAP1 CYBB ECM1
Column: medi-104-e44002-s001.xlsx-Supplementary_table_6-Gene_335

Genes (34): NR4A3 SCCPDH NCF2 KLHL9 FNBP1L P2RY14 UPF3B CAND1 POMC SCN3A TGFA OR10J5 SBF2 CHMP4C ANO3 SKA1 IFNG LCK ITGAX A2M HTR3C FBXO21 IMP4 EP400 GPR45 OR5H6 SYCP3 GRK1 NUP85 PSMD12 VCP HDAC2 H2AC18 MVB12B
Column: medi-104-e44002-s001.xlsx-Supplementary_table_6-Gene_336

Genes (33): RAB1A SLITRK1 CD36 ZNF420 SMURF1 ROBO3 OR1D2 TAS2R42 TUBB6 ESRRB H3C13 CFHR3 KPNA5 SLCO1B1 NUP58 P2RY2 ARHGEF4 NUP107 HSD17B4 PRPF4 LEFTY2 KREMEN1 H3C15 FBXL18 PSPN DIO3 GABRB1 NUDT2 STAM2 OR5H1 PSMC3 IL1B PDPK1
Column: medi-104-e44002-s001.xlsx-Supplementary_table_6-Gene_337

Genes (32): EDNRB BRCA2 NUP107 MED1 NUP205 PRKCA RGS9BP OR5K2 CALCB RHOG CYBB KSR1 CBX6 KCNG2 IL37 OS9 PSMB8 GPAM ACTR2 MAP3K7 MED6 CD58 BLM UBE2J1 CCT2 PSMD14 TEX10 AP2A1 RHOB RPS26 ACTG1 COL6A3
Column: medi-104-e44002-s001.xlsx-Supplementary_table_6-Gene_338

Genes (34): POLR2H MSX2 PSPN TUBA8 TAF13 MIP OR4N5 GRB2 PADI2 DYNC1LI2 BUB1B MC5R ATP7A TUBAL3 OR52I1 COPS7A GNG2 DGKB ENAH PREB CLEC4D HMGCS2 LTN1 RAB5A RB1 ARRB2 PSMB7 RPL37A RPL23 NOP2 RPS15 SRC MAML2 CSNK2B
Column: medi-104-e44002-s001.xlsx-Supplementary_table_6-Gene_339

Genes (34): FBXL8 GNG7 PRKCD USP5 TP53 RPL12 H2AC20 CXCR3 SERPINB12 PSMD12 RPS27 VASP TNFSF9 FOXO4 CHD4 KIF2B ACTR1A CR2 OR5K1 ASB12 VCP DCTN1 MOGS ELOC SLC9A5 TFDP1 NCBP1 GRIA2 NMT1 ERBB4 CEPT1 MANF OR56A3 SEC13
Column: medi-104-e44002-s001.xlsx-Supplementary_table_6-Gene_340

Genes (34): SHARPIN GTF2E2 DZIP3 ESCO1 MZT1 SPSB2 TUBAL3 RPL35 GALNT3 FOXA2 TP53AIP1 OR51M1 RPS4X PRDX3 AMER1 ERBB2 PSMA8 FZD8 TXNRD1 RTP4 CD70 B2M SUDS3 OR5H15 ARF3 AHSG ABCB10 H1-5 KIF11 CCNB2 SPRY1 LMO7 P2RY4 CD46
Column: medi-104-e44002-s001.xlsx-Supplementary_table_6-Gene_341

Genes (34): DGKQ PSMB10 VAV1 MST1R JAG2 DYRK1A AKR1C1 PRKAB1 AURKB KIF20B TSC1 SUDS3 HIBCH RAC1 DRD1 SLITRK4 RPS26 TXNRD2 PSMF1 ATP6V0B EPC1 RPS6 GRHL1 PJA2 MDM4 OR1J1 ANPEP EPHB1 OR10G8 SLC41A2 TNFSF14 FN1 WRAP53 GPR4
Column: medi-104-e44002-s001.xlsx-Supplementary_table_6-Gene_342

Genes (34): PSMB8 LPIN1 HSPA12A PIK3R1 RAB4B H2BC21 OR5H14 RPL37A TTYH3 MT-CO2 RPL23A OR6A2 RHOC BLK SOD1 CMAS PPIL1 AKAP5 PSMF1 OR13C9 EXOC6 PSMD13 CNEP1R1 H2BC5 HTR1A RCC2 DUSP7 TP53 PRDX6 PHC1 TAF12 NKX2-2 STAT1 FPR3
Column: medi-104-e44002-s001.xlsx-Supplementary_table_6-Gene_343

Genes (34): ITGA2 TGS1 PAK2 COPS4 GFRA4 FLRT3 ST8SIA1 CHMP3 HSF1 RPS6KA1 PSMC3 NRXN1 UCN3 TAF13 LAIR1 NUP62 TIAM1 TAP2 CDC25C OR6C70 TLR4 TXNRD1 LHFPL2 GABBR2 OR10G9 SLCO1B1 APP AGRN ELF1 CSNK1D CNOT7 COX6A1 IREB2 NRG3
Column: medi-104-e44002-s001.xlsx-Supplementary_table_6-Gene_344

Genes (33): PSMB2 RAB35 SRSF9 YME1L1 PRKAR1B IRS2 CHRNB4 OR1L4 ALKBH8 TAT ZFP30 SEC31A ABCB6 MC2R HLA-C OR4A47 H2BC13 AKT1 PCYOX1L MTOR RICTOR ANAPC11 GFRA4 CEP43 H4C8 RPL30 CYP2J2 HIF1AN RPL12 PSMB7 GPR35 EEF2 PRKAG1
Column: medi-104-e44002-s001.xlsx-Supplementary_table_6-Gene_345

Genes (34): NR2C1 RPLP1 LRRC8A KCNA4 PSMB2 SCARB2 OR2V1 KRT1 RASA3 DYNC1I1 H2AC6 PHC1 RPS4X TAS1R2 MUC5B IRF3 CCL21 SLC5A7 UNC5D OR7E24 RNGTT FADS2 KCNMB1 CTSV PAPSS2 HAUS7 CNR2 BAG5 IL19 CEP131 COL1A2 HLA-E MAPK11 MT-CO1
Column: medi-104-e44002-s001.xlsx-Supplementary_table_6-Gene_346

Genes (33): CAPNS1 PSMD4 MT-CO3 OR2W3 MAN1A1 ANAPC16 STRN CLOCK USO1 MAPK13 CSNK1E RPL10A NFYB HTR1F RPL23A CTSD OR7A17 GABRG3 NOS3 TRIM39 PSMB6 AKT1 CD300A DCTN3 ARHGEF39 GNA12 RPS24 SLC2A8 PRR5 STAT5A SP1 PPARD AKR1C3
Column: medi-104-e44002-s001.xlsx-Supplementary_table_6-Gene_347

Genes (34): PSMB4 CACNA1D APAF1 GRM7 BCR HTR1D DOCK11 GHDC IFI6 OPRM1 KCNJ14 LIMK2 RPL39 MDGA1 LCT CENPE HAUS3 P4HB MAPK7 COX20 KRT36 SLC31A1 PSMB6 TXNRD1 HCRTR2 WDR12 HLA-G OR6C76 KLC4 COLEC11 OR1J4 CDK5 CNKSR1 CD36
Column: medi-104-e44002-s001.xlsx-Supplementary_table_6-Gene_348

Genes (34): HCAR1 FGF3 DOK2 DDO CTNND1 MAPK14 IL22RA1 PSMD13 TUBB2A SKA2 RRAS CACNB4 PLK4 EGF DAXX PNPLA8 ATP6V1G1 FTH1 PPP2R2A ELK1 FBXO9 DPYSL5 MMP8 PRKACG DCTN5 PCNT HLA-F OR4C46 OR14A2 GPHB5 TNFRSF10B CLPS HNRNPD SDC1
Column: medi-104-e44002-s001.xlsx-Supplementary_table_6-Gene_349

Genes (34): NCK1 RAB23 SEC24B TERF2IP CYBB NUP214 TUBB2B SRC UBA52 SOS1 PSMA5 DOCK5 NELFE NUP54 TAOK1 ITGB3BP RPS19BP1 MYO7A OR4F5 SRSF3 PSMB10 CALM1 PAFAH1B2 PSMB7 CREB1 GTF2F2 ZNF706 OR5V1 MAP2K2 KCNK4 PSMB8 HILPDA ARHGEF37 GRM8
Column: medi-104-e44002-s001.xlsx-Supplementary_table_6-Gene_350

Genes (34): RAB31 MSH6 TUBA1A KIF2C CGA KPNA2 BCL2L14 TTR VEGFD OR5D14 OR2A7 SOD2 HSPA14 FBXL4 RNF144B PSMD4 TUBA4A PSMB11 HLA-B ARRB1 SPRED3 MAP2K2 PMF1 GPBAR1 KIF21A AK3 EHMT2 CNOT6L PSMB10 DERL1 LRP10 H3C13 RPL10A POU2F1
Column: medi-104-e44002-s001.xlsx-Supplementary_table_6-Gene_351

Genes (34): OR5D18 RORC B4GALNT1 FGF16 SEM1 CCR8 IFNA5 PLCB1 PSMB4 VPS37B IRAG2 TRPC6 ZCRB1 C5AR1 GPLD1 ZNF549 LMNA CD247 ARF6 DIO2 PSMA5 OR2AE1 HLA-A TUBA8 SLC22A7 RPL22 CANX RAB24 TLR2 TUBA1C CCNC CSNK2B H2BC15 H1-2
Column: medi-104-e44002-s001.xlsx-Supplementary_table_6-Gene_352

Genes (33): H2BC12L SNRPF VNN1 MCL1 DIO1 KRT17 KCNB2 ZNF211 TRIM71 BCO2 OR4D10 OR10T2 NAA30 SMPD2 NME7 RIPK1 PPP2R1B RAP1A ARHGAP35 IFNA16 RPL39 SPRED1 PRDX2 TRAF2 E2F4 PSMC2 MED23 NCOR2 IQGAP3 PGM2 TUBB4B F2 TNFAIP3
Column: medi-104-e44002-s001.xlsx-Supplementary_table_6-Gene_353

Genes (33): RRH NR2E1 ELOA2 SLCO2B1 MLST8 RPS29 OR10G4 HDAC1 PLCB2 OR6P1 ARG1 GJC1 RNF2 SPC24 DGKZ VNN2 PSMB9 KALRN COP1 ACTG1 AGT NUP58 CHUK SPINT1 STON2 DUSP10 PSMB8 RAP1B PSAP MYO18A H2AX RNASE2 HOXD1
Column: medi-104-e44002-s001.xlsx-Supplementary_table_6-Gene_354

Genes (34): VAV2 TRPC6 LMAN1L SUPT4H1 H1-0 ANP32A NELFE VAMP8 H2AC20 CYP27A1 TUBA4B ARF1 SNX3 RNASE3 UBA52 HOXD3 FBXO11 SERPING1 GNG2 NUF2 PERP FZD2 LEMD2 CAT HDAC2 GABRB3 OR5M10 H3-4 IL22 SLC35D1 AP2A2 TSTD1 AKR1B10 STRA6
Column: medi-104-e44002-s001.xlsx-Supplementary_table_6-Gene_355

Genes (34): KNTC1 HSPA1A ZNF205 RBBP4 CUL9 MTR PHF1 SPTBN4 GTF2H4 UBA52 LPAR1 PSMA1 ACTR1A ENSA ADCY3 STBD1 SSTR2 SKIC8 PTPN7 ABAT FRS2 SH3GL3 NF1 POM121 DNAJC7 ENDOD1 FXYD6 PIN1 H2AJ PSMB11 PTAFR OR9Q1 OR5M1 MED4
Column: medi-104-e44002-s001.xlsx-Supplementary_table_6-Gene_356

Genes (33): NUP35 SHC1 OR5M11 SMPD4 GMDS SMARCA4 MAML3 H2BC21 RPS27A PMS2 CHRM4 CNGA1 PSMB10 MYOD1 AKT3 OR9Q2 CCND3 PARN BMI1 FXYD2 RAB14 MAP1LC3B HAUS5 CUL5 KIF11 PSMB11 BEGAIN LHCGR ESAM UBA52 CRYBA4 AGPAT2 TAPBP
Column: medi-104-e44002-s001.xlsx-Supplementary_table_6-Gene_357

Genes (34): S1PR5 SRC RPL8 RBP4 AKR1C4 MAPK7 CBX3 GABRR3 FMNL1 ANAPC7 KLK14 MAN2A1 DYNC1LI1 OR8G5 CABLES2 DHX38 SLC28A2 SEM1 IL17RD HECW2 KBTBD13 BAAT ITGAM ELOA2 H3-3A CKMT1A TAF15 GALE PDE2A H1-4 TUBB3 TRIM32 TBP COPS3
Column: medi-104-e44002-s001.xlsx-Supplementary_table_6-Gene_358

Genes (33): NUP62 APH1A KLK8 SND1 GUSB CAMK2D SLC44A5 ASB14 NPY PRKCB CENPC H2AC7 GRIN2A RPL41 H2BC13 TGS1 OR52B2 AGTR2 GUCA1C GTF2H5 PTPN12 ITGAV NPC2 TUBB8 ATG4B PSMC2 CALM1 FERMT3 SGO2 SEMA5A VEGFA KIF2B RPL3L
Column: medi-104-e44002-s001.xlsx-Supplementary_table_6-Gene_359

Genes (34): RPS18 CCNA2 DYNLL2 TUBA8 FDX1 CLASP2 STAT6 SLC2A1 SUPT4H1 STIP1 OSMR AJUBA CNOT6 AP2M1 LIF TRPC3 OR13F1 TWIST1 PSMD12 ALDOA H2BC26 ABCA4 TRAPPC1 RPS2 CXCR2 ARSB KLHL41 OR10G2 MAPK11 YPEL5 HERC3 VPS53 CLCA2 TAF9
Column: medi-104-e44002-s001.xlsx-Supplementary_table_6-Gene_360

Genes (33): RPS29 H4C3 TAF1L HERC6 CYP19A1 PIK3R1 ITGB1 PRDX1 PRKX STAT3 UTP4 ASH2L OR4D2 CXCL9 CPN1 IRF5 PSMD6 PSMB9 ADCY3 SKP2 RPS28 SYNGAP1 GLB1 H4C15 CCNG1 CLTC PPP1CC OXTR OR13C8 GRM3 ST8SIA4 ITGA5 YWHAB
Column: medi-104-e44002-s001.xlsx-Supplementary_table_6-Gene_361

Genes (34): PSMA1 CD14 PIK3R3 RFC4 CHRM2 GALNT1 HERC5 PIP4K2B ADRA2A RASA1 KCTD7 OR6J1 WWP1 PDGFA AR KCNH8 H4C14 SLC44A5 DYNC1H1 PPP3CA RPS4Y1 SUCNR1 SLC5A6 POLR3G NOB1 NHP2 SKP1 OR2AK2 CKMT1B GTF2H4 IFNA6 CRK ARHGAP30 RPL26
Column: medi-104-e44002-s001.xlsx-Supplementary_table_6-Gene_362

Genes (33): IFNA8 ABCG5 ARRB2 H3C12 H2AZ1 PSMB9 UBE2V1 F2R IGF2 CDH15 VEGFC NR4A1 NUP155 PA2G4 SELENOI MIB2 NPY4R FASLG DROSHA RGS3 NPSR1 H2AC19 H2BC1 SHC2 PELP1 VAMP2 RPL29 CXCL8 TSLP LRTOMT OR13A1 SEC31A NF2
Column: medi-104-e44002-s001.xlsx-Supplementary_table_6-Gene_363

Genes (33): PSMD12 ZSCAN10 HADHB ARAP1 CSNK1D OR5W2 LBP RAB4B SLC35A3 MRC1 UBA52 CDC25A CENPE SLC3A1 APOM MT1B POM121C DOCK1 CDK2 RPL36A OR9A4 RPS6KA4 NR3C1 OSCAR IL9 ATG7 KCNQ3 CYSTM1 FGD4 PENK RAD1 EIF4A3 PRIM2
Column: medi-104-e44002-s001.xlsx-Supplementary_table_6-Gene_364

Genes (33): INMT ITPR1 OR2T27 AXL H4C12 OR11H2 KCNJ12 NFE2 SEC24A NMS MAD2L1 GAN MAGOH RPL36 PDZD11 CEACAM3 MVB12A DHDDS GFRA3 CSNK1D BST2 CCL13 MT1E PSMB11 RAD50 HES5 SLC40A1 CYP1B1 BCR RDH16 H4C11 CDCA5 SEC24B
Column: medi-104-e44002-s001.xlsx-Supplementary_table_6-Gene_365

Genes (33): SH3GL1 SPINT2 RNF115 RPL41 H3C4 EGFR AGO2 NT5C3B H2BC14 TRPC3 DHH LAMA5 APAF1 ARPC5 SKP1 OR4C13 UBE2E1 HOGA1 CYP2C9 PPP3CA OR52B6 STC2 SLC7A11 ERCC6L SPRED2 UTS2R FPR2 NCAPG2 GABBR1 GDF1 ANAPC10 MUC5B KCND2
Column: medi-104-e44002-s001.xlsx-Supplementary_table_6-Gene_366

Genes (32): SLC39A8 BCKDHA SEC22B MSN NCSTN APP HDAC8 TAS2R19 DUSP4 HSPB2 FPR1 TUBB4B CALM1 P2RY13 NIPBL MAP3K5 APOA1 MLST8 RPS18 TUBA3E NUP155 KLRG1 SLITRK6 OR6C75 TXNL4A PCK1 OR1D5 CYP2C8 CNTN3 NCAN GPR84 UBE2M
Column: medi-104-e44002-s001.xlsx-Supplementary_table_6-Gene_367

Paper: PMC12384828 (part 16 of 21)
